Gene lists read by software from the paper's tables and supplementary files (Rummagene). Names were converted to human gene symbols, whatever the organism studied; row order is not kept.

Genes (11): HNRNPA2B1, CAMP, FBRS, PCK2, MTCH2, IDUA, CEP70, CPNE2, PTPRE, SMG5, EGLN1
Column: supp_jem.20130736_JEM_20130736_TableS2.xlsx-sig6nolsc_txt-Unnamed_409
Caption: Supplemental Material

Genes (11): ETNK2, KDM2A, HOXA1, IFI30, CPOX, PCLO, SLC38A1, CHRNB1, CADM4, MTF1, EGR1
Column: supp_jem.20130736_JEM_20130736_TableS2.xlsx-sig6nolsc_txt-Unnamed_410
Caption: Supplemental Material

Genes (13): CD300A, MTPN, HOXA10, INTS11, EGR2, CDH2, ZFP1, PCNA, MGLL, ETV2, IL17RE, IFRD2, FBXL8
Column: supp_jem.20130736_JEM_20130736_TableS2.xlsx-sig6nolsc_txt-Unnamed_411
Caption: Supplemental Material

Genes (13): TANK, CPT1A, MICAL2, FBXO22, CD55, ETV7, IFT20, SPATS2, MVK, IL36B, CDK18, HOXA2, EGR3
Column: supp_jem.20130736_JEM_20130736_TableS2.xlsx-sig6nolsc_txt-Unnamed_412
Caption: Supplemental Material

Genes (13): CERT1, IL1RAPL1, EHBP1L1, EVC, BDH2, PAIP2, IFT74, HOXA3, FBXO31, MID2, PDIA5, MVP, CPT1B
Column: supp_jem.20130736_JEM_20130736_TableS2.xlsx-sig6nolsc_txt-Unnamed_413
Caption: Supplemental Material

Genes (13): MINPP1, BIRC2, EHD1, FLNA, CREBL2, MYO1C, IGFBP5, C1QTNF3, PEA15, DRC11, FBXO7, EVX1, HOXA5
Column: supp_jem.20130736_JEM_20130736_TableS2.xlsx-sig6nolsc_txt-Unnamed_414
Caption: Supplemental Material

Genes (11): EXOC2, MYO5B, EHD4, CRISPLD1, PEG10, IQCC, ACYP1, HOXA9, MLLT3, IL15RA, PLK2
Column: supp_jem.20130736_JEM_20130736_TableS2.xlsx-sig6nolsc_txt-Unnamed_415
Caption: Supplemental Material

Genes (13): PEPD, MLX, TRIM47, EIF1, KLHL23, EXOSC5, IL17D, MYO5C, PCSK5, DRC10, CRTC3, PLAAT3, FEZ1
Column: supp_jem.20130736_JEM_20130736_TableS2.xlsx-sig6nolsc_txt-Unnamed_416
Caption: Supplemental Material

Genes (13): DCAF6, HSD17B10, MMP1, NOTCH2, PER3, IL36R, EZH1, FGB, EIF2B2, GAL3ST4, CD55, NAGLU, CRY1
Column: supp_jem.20130736_JEM_20130736_TableS2.xlsx-sig6nolsc_txt-Unnamed_417
Caption: Supplemental Material

Genes (12): HUNK, FGF13, NAPA, PFKM, ILF3, IRS1, AGO2, YES1, F10, CS, MMP10, PELI1
Column: supp_jem.20130736_JEM_20130736_TableS2.xlsx-sig6nolsc_txt-Unnamed_418
Caption: Supplemental Material

Genes (14): EIF2S1, PGRMC1, ITGA9, CSDE1, FGFR1, ABLIM1, HUS1, LEF1, AIF1, LPP, IMP3, MTARC1, NBEAL2, F11
Column: supp_jem.20130736_JEM_20130736_TableS2.xlsx-sig6nolsc_txt-Unnamed_419
Caption: Supplemental Material

Genes (14): F2, IDH3B, MPHOSPH6, LGALS8, FCAR, JADE2, IMP4, PDGFD, ITGB3, EIF2S3, FHOD1, KCNIP3, LRRC17, CASD1
Column: supp_jem.20130736_JEM_20130736_TableS2.xlsx-sig6nolsc_txt-Unnamed_420
Caption: Supplemental Material

Genes (13): CSNK2A1, MPV17, UBE2F, FIBP, KDM5B, EIF3A, TSKU, ITIH3, ATP10D, BPNT2, PHGDH, LIN37, PKD2
Column: supp_jem.20130736_JEM_20130736_TableS2.xlsx-sig6nolsc_txt-Unnamed_421
Caption: Supplemental Material

Genes (13): LTBP3, MR1, NDUFA3, FABP3, TFDP2, EIF3F, PTPN12, CSPG5, NKX2-3, PHYH, FKBP11, IPO4, KRT74
Column: supp_jem.20130736_JEM_20130736_TableS2.xlsx-sig6nolsc_txt-Unnamed_422
Caption: Supplemental Material

Genes (11): IQCB1, DNA2, LYAR, EIF3E, RNF19B, IRF1, FAF1, KCNC2, FKBP1A, NDUFB7, MRPS22
Column: supp_jem.20130736_JEM_20130736_TableS2.xlsx-sig6nolsc_txt-Unnamed_423
Caption: Supplemental Material

Genes (14): NDUFC1, DCAF6, KCNH6, CTDSP1, MST1R, PIK3C2B, CTSL, IFI27, VPS13A, EIF3D, KIT, IFI27L2, FKBP1B, PLIN3
Column: supp_jem.20130736_JEM_20130736_TableS2.xlsx-sig6nolsc_txt-Unnamed_424
Caption: Supplemental Material

Genes (14): FAM20C, HELLS, PITPNA, ISG20L2, MAD2L1, MSX1, EIF3C, CD83, CTHRC1, FKBP2, PCMTD1, KCNIP2, NEK6, IFI44
Column: supp_jem.20130736_JEM_20130736_TableS2.xlsx-sig6nolsc_txt-Unnamed_425
Caption: Supplemental Material

Genes (14): PKD2, NEK7, IFIT1, EIF3B, FKBP8, CELF2, NUTM2F, MAGED1, MT1F, KCNT1, LTA4H, MAN1A2, ISOC2, JAK1
Column: supp_jem.20130736_JEM_20130736_TableS2.xlsx-sig6nolsc_txt-Unnamed_426
Caption: Supplemental Material

Genes (14): ZSCAN12, PIEZO2, ITGA4, CLEC16A, MT1G, PITPNC1, EIF4A1, CUX1, NEU1, FKRP, PLCL2, IFITM1, MAP2K6, MYOF
Column: supp_jem.20130736_JEM_20130736_TableS2.xlsx-sig6nolsc_txt-Unnamed_427
Caption: Supplemental Material

Genes (13): CXADR, MAP3K2, MT1H, APAF1, PLEKHA6, IFITM3, FAM3A, FLII, CEP68, ZNF835, NEXN, ITPA, EIF4G1
Column: supp_jem.20130736_JEM_20130736_TableS2.xlsx-sig6nolsc_txt-Unnamed_428
Caption: Supplemental Material

Genes (13): PLOD3, IFT122, PLS1, PLSCR1, ADCY6, KIAA0825, CXXC1, JMJD4, EIF5, FAM3D, MT1X, NFE2L1, TAB2
Column: supp_jem.20130736_JEM_20130736_TableS2.xlsx-sig6nolsc_txt-Unnamed_429
Caption: Supplemental Material

Genes (12): EIF5A, NFIL3, HAUS5, MAPK13, IFT81, PLSCR1, CXXC5, CYRIB, CLGN, MT2A, JMY, CES1
Column: supp_jem.20130736_JEM_20130736_TableS2.xlsx-sig6nolsc_txt-Unnamed_430
Caption: Supplemental Material

Genes (12): EIF5A2, PML, FLNA, ZSWIM8, IGF2R, NFYA, MASTL, ZYX, CYB5R3, FAM53C, MTHFD2, JPH1
Column: supp_jem.20130736_JEM_20130736_TableS2.xlsx-sig6nolsc_txt-Unnamed_431
Caption: Supplemental Material

Genes (12): MTMR11, CYP19A1, MATN2, SARAF, AIMP2, ELAVL4, POLG, FLOT1, FAS, BEX3, LIMA1, GAREM2
Column: supp_jem.20130736_JEM_20130736_TableS2.xlsx-sig6nolsc_txt-Unnamed_432
Caption: Supplemental Material

Genes (13): CYP26A1, ELF4, NIN, PLPP3, FLRT3, MTRR, CEMIP, CUL7, MBD4, CAP1, LSM14B, KARS1, HLTF
Column: supp_jem.20130736_JEM_20130736_TableS2.xlsx-sig6nolsc_txt-Unnamed_433
Caption: Supplemental Material

Genes (12): MCM4, ELK1, LRBA, NIPSNAP3B, WDR6, NADK, PPARG, MUC7, KATNB1, CYP2R1, FMNL1, RMDN2
Column: supp_jem.20130736_JEM_20130736_TableS2.xlsx-sig6nolsc_txt-Unnamed_434
Caption: Supplemental Material

Genes (13): STAP1, MVP, ELK3, FN1, KIF1C, MCM5, FCGRT, CYP2U1, PPL, IL12RB1, KBTBD8, LRATD1, NIPAL2
Column: supp_jem.20130736_JEM_20130736_TableS2.xlsx-sig6nolsc_txt-Unnamed_435
Caption: Supplemental Material

Genes (14): SEMA4A, KCNQ5, NPC2, PPME1, ELOVL1, TSLIG3C, KLHL3, CYP46A1, MCM6, IL15, SMCO4, CASP4, RIC1, MX2
Column: supp_jem.20130736_JEM_20130736_TableS2.xlsx-sig6nolsc_txt-Unnamed_436
Caption: Supplemental Material

Genes (13): PUM3, ELOVL4, ARHGEF5, FARP1, IL16, EPS8, PPP1R12B, CYP51A1, MYC, KIF1C, MCM8, FNDC3B, NPEPPS
Column: supp_jem.20130736_JEM_20130736_TableS2.xlsx-sig6nolsc_txt-Unnamed_437
Caption: Supplemental Material

Genes (14): NSG1, MLEC, FARP2, FNTB, NR2F6, ELOVL7, KIF3C, IL17RE, MCM6, MYD88, MDC1, CTSL, PRCP, PPP2R2B
Column: supp_jem.20130736_JEM_20130736_TableS2.xlsx-sig6nolsc_txt-Unnamed_438
Caption: Supplemental Material

Genes (12): DALRD3, SAXO6, IL18, FOSL2, KLHDC3, MYH9, GLIPR1, NRIP3, CDC7, PPP2R5C, FBLN2, EMD
Column: supp_jem.20130736_JEM_20130736_TableS2.xlsx-sig6nolsc_txt-Unnamed_439
Caption: Supplemental Material

Genes (13): ME3, MYO1E, FBXO2, EML2, KLHL14, RRP1B, GRB2, IL18R1, PLSCR4, NSDHL, FOXA1, PRKCH, DAPK1
Column: supp_jem.20130736_JEM_20130736_TableS2.xlsx-sig6nolsc_txt-Unnamed_440
Caption: Supplemental Material

Genes (13): NT5C2, SLC25A15, FOXC1, KLK15, DBF4, FBXO24, NFIL3, IL1R1, MED31, PRKCSH, EML4, RRP8, N4BP1
Column: supp_jem.20130736_JEM_20130736_TableS2.xlsx-sig6nolsc_txt-Unnamed_441
Caption: Supplemental Material

Genes (12): FBXO31, NCF4, NUP50, MELK, PRKD1, EMP1, DSCC1, IL21R, UNG, KLK3, FOXM1, SIGLEC7
Column: supp_jem.20130736_JEM_20130736_TableS2.xlsx-sig6nolsc_txt-Unnamed_442
Caption: Supplemental Material

Genes (13): NUTF2, MET, KREMEN1, DCK, ZNF529, NCK1, FCER1A, EMP3, DHX58, IL27RA, PSTPIP1, PRPH, NCS1
Column: supp_jem.20130736_JEM_20130736_TableS2.xlsx-sig6nolsc_txt-Unnamed_443
Caption: Supplemental Material

Genes (14): ADAMTSL4, FTH1, MBOAT2, IL2RG, TGS1, ADGRE2, SORBS1, PRPS1, MGAT2, FCHO1, RRP12, KRT7, CCNDBP1, DCLRE1B
Column: supp_jem.20130736_JEM_20130736_TableS2.xlsx-sig6nolsc_txt-Unnamed_444
Caption: Supplemental Material

Genes (12): FXR2, FAN1, PSMA1, IL7, FCN1, NDUFA9, ENPP7, SNAP29, OCIAD1, PPCDC, ENO2, KRT86
Column: supp_jem.20130736_JEM_20130736_TableS2.xlsx-sig6nolsc_txt-Unnamed_445
Caption: Supplemental Material

Genes (10): PRKCQ, FCRL5, DDAH1, NF2, OCLN, PSMB10, DUSP22, IMPACT, FXYD3, ENTPD2
Column: supp_jem.20130736_JEM_20130736_TableS2.xlsx-sig6nolsc_txt-Unnamed_446
Caption: Supplemental Material

Genes (11): FZR1, DDC, NFE2L3, LAIR1, ENTPD6, FGD2, PSMB9, PLEKHO2, BPNT2, OGDH, GPR171
Column: supp_jem.20130736_JEM_20130736_TableS2.xlsx-sig6nolsc_txt-Unnamed_447
Caption: Supplemental Material

Genes (13): NFIL3, PTPRC, LAMA2, ING3, OPLAH, DDHD2, PSME1, EXTL2, FGD3, GAA, SH3BGRL3, EPAS1, BEND3
Column: supp_jem.20130736_JEM_20130736_TableS2.xlsx-sig6nolsc_txt-Unnamed_448
Caption: Supplemental Material

Genes (12): LAT, CNIH4, INHA, DDR2, FGF18, MCM2, CYSTM1, INTS5, EPHA2, NFKB1, GADD45A, PSME2
Column: supp_jem.20130736_JEM_20130736_TableS2.xlsx-sig6nolsc_txt-Unnamed_449
Caption: Supplemental Material

Genes (13): SLC60A2, STXBP2, EPHB2, NFKB2, INPP5A, MGARP, GAL, LBH, DDX52, HEXIM1, FGF21, CAVIN3, AAMDC
Column: supp_jem.20130736_JEM_20130736_TableS2.xlsx-sig6nolsc_txt-Unnamed_450
Caption: Supplemental Material

Genes (12): DDX55, EPPK1, OSTF1, INPP5D, PTER, LCN6, NFKBIB, MID1, GALNT10, FGF22, ARHGEF18, FGD2
Column: supp_jem.20130736_JEM_20130736_TableS2.xlsx-sig6nolsc_txt-Unnamed_451
Caption: Supplemental Material

Genes (14): P3H2, KLF16, MITF, TBXAS1, DEGS1, INSL3, NKX3-1, TOX, PTGER4, GAPDH, FGF5, EPS8L1, OTUB1, KMT2C
Column: supp_jem.20130736_JEM_20130736_TableS2.xlsx-sig6nolsc_txt-Unnamed_452
Caption: Supplemental Material

Genes (13): INSL6, HACD1, DEK, CTSE, GATA2, KLF11, KLHDC4, ERCC1, NLE1, FGF8, OXCT1, LGR6, MKI67
Column: supp_jem.20130736_JEM_20130736_TableS2.xlsx-sig6nolsc_txt-Unnamed_453
Caption: Supplemental Material

Genes (13): IPO11, FGFR2, LILRA4, DENND1C, EREG, GCAT, PTPN4, NMI, KLHL23, TSPO, CENPU, PTPRD, CMTM8
Column: supp_jem.20130736_JEM_20130736_TableS2.xlsx-sig6nolsc_txt-Unnamed_454
Caption: Supplemental Material

Genes (12): FGFR4, DENND3, IQGAP1, CAVIN1, KRTCAP2, PPAT, LILRA5, ERN1, PACSIN2, AFDN, PELI1, GCLC
Column: supp_jem.20130736_JEM_20130736_TableS2.xlsx-sig6nolsc_txt-Unnamed_455
Caption: Supplemental Material

Genes (13): LAMP3, FGL1, GDF15, MLLT6, CAPG, PTTG1, DERPC, ERP29, LILRB1, IRF2, COL1A2, PACSIN3, WEE1
Column: supp_jem.20130736_JEM_20130736_TableS2.xlsx-sig6nolsc_txt-Unnamed_456
Caption: Supplemental Material

Genes (12): MNT, PADI1, CLMN, GGCX, LAP3, ERRFI1, DGCR6, PTTG1IP, LMAN1L, NPAS1, IRF6, FHL1
Column: supp_jem.20130736_JEM_20130736_TableS2.xlsx-sig6nolsc_txt-Unnamed_457
Caption: Supplemental Material

Genes (14): CBARP, FKBP5, PAFAH1B2, IRF7, BDH2, GIPC1, ZSCAN31, NPC1, ETF1, PXMP2, LMAN2, LARP1, MORF4L2, NLRP1
Column: supp_jem.20130736_JEM_20130736_TableS2.xlsx-sig6nolsc_txt-Unnamed_458
Caption: Supplemental Material

Genes (15): MCOLN2, LMNA, PAFAH1B3, KIF20B, DHX30, FLOT1, LYN, ETS1, FKBP8, LAS1L, PYGL, GIT1, NR6A1, CD69, IRS2
Column: supp_jem.20130736_JEM_20130736_TableS2.xlsx-sig6nolsc_txt-Unnamed_459
Caption: Supplemental Material

Genes (15): FLOT2, HDAC4, LMOD3, QPCT, HOXA10, PAK1, MRPL19, DHX40, GLDC, JMJD1C, IRF9, ETS2, LDHB, FKBPL, NRP1
Column: supp_jem.20130736_JEM_20130736_TableS2.xlsx-sig6nolsc_txt-Unnamed_460
Caption: Supplemental Material

Genes (14): SERTAD2, LEF1, PAPOLA, DIRAS1, RAB27A, FMO5, GLRX5, FLII, ETV5, ITGB5, NSUN3, MRPS18B, FAM117A, EFHD2
Column: supp_jem.20130736_JEM_20130736_TableS2.xlsx-sig6nolsc_txt-Unnamed_461
Caption: Supplemental Material

Genes (11): NXF1, ITM2A, EVC2, MRPS2, UBE2D1, RAB6A, SLC39A8, SMCO4, LGALS8, PARP12, GLUD1
Column: supp_jem.20130736_JEM_20130736_TableS2.xlsx-sig6nolsc_txt-Unnamed_462
Caption: Supplemental Material

Genes (12): RABGEF1, DEXI, ITM2B, MSH2, ANKRD28, FOSL2, GLUD2, EWSR1, LHX6, NXT1, PCSK7, CXCR2
Column: supp_jem.20130736_JEM_20130736_TableS2.xlsx-sig6nolsc_txt-Unnamed_463
Caption: Supplemental Material

Genes (12): RABIF, ITPR3, RABGAP1L, ALCAM, GM2A, PCYOX1, LIAS, FOXO3, TOM1, MTPN, OAS1, EXOSC4
Column: supp_jem.20130736_JEM_20130736_TableS2.xlsx-sig6nolsc_txt-Unnamed_464
Caption: Supplemental Material

Genes (12): EXT1, PDGFD, MUC1, ITSN1, FRMD4B, RACGAP1, LILRA4, OAS2, RASA3, GNA11, GLRX, TSPAN13
Column: supp_jem.20130736_JEM_20130736_TableS2.xlsx-sig6nolsc_txt-Unnamed_465
Caption: Supplemental Material

Genes (12): OAS3, MYCBP2, ITGB5, JAK1, GNA14, F11R, LMLN, RAD23A, FTH1, NET1, SULT1B1, PDK3
Column: supp_jem.20130736_JEM_20130736_TableS2.xlsx-sig6nolsc_txt-Unnamed_466
Caption: Supplemental Material

Genes (10): F2RL1, PDLIM5, BEX3, FUCA1, JAK3, OASL, RAD54L, ACOT9, NAB1, GNB1
Column: supp_jem.20130736_JEM_20130736_TableS2.xlsx-sig6nolsc_txt-Unnamed_467
Caption: Supplemental Material

Genes (10): PDZK1, FXYD1, ODC1, KAZALD1, NACA, SCN3A, RASA1, GNB2, RCAN1, F3
Column: supp_jem.20130736_JEM_20130736_TableS2.xlsx-sig6nolsc_txt-Unnamed_468
Caption: Supplemental Material

Genes (10): PEG10, RASL11B, FADS3, PAMR1, OSGIN1, FXYD3, NLRP2, KCMF1, RXRA, GNE
Column: supp_jem.20130736_JEM_20130736_TableS2.xlsx-sig6nolsc_txt-Unnamed_469
Caption: Supplemental Material

Genes (10): KCNK5, PEX3, GNGT1, FXYD6, UBALD2, MYO5C, OPTN, NASP, COPZ2, RAVER2
Column: supp_jem.20130736_JEM_20130736_TableS2.xlsx-sig6nolsc_txt-Unnamed_470
Caption: Supplemental Material

Genes (10): NCOA3, TMEM185B, PFDN2, MYH10, FZD1, RBFOX2, KCTD10, OSBPL8, TBL1X, GOLGA2
Column: supp_jem.20130736_JEM_20130736_TableS2.xlsx-sig6nolsc_txt-Unnamed_471
Caption: Supplemental Material

Genes (10): GOSR2, ZKSCAN7, NCOA5, FZR1, TVP23B, PFKFB3, RBMS1, SNX11, KIF1C, LPAR6
Column: supp_jem.20130736_JEM_20130736_TableS2.xlsx-sig6nolsc_txt-Unnamed_472
Caption: Supplemental Material

Genes (10): RNASET2, MREG, GPC1, G0S2, NDE1, KIF3A, P2RY6, RBMX2, FAM20B, PFKL
Column: supp_jem.20130736_JEM_20130736_TableS2.xlsx-sig6nolsc_txt-Unnamed_473
Caption: Supplemental Material

Genes (9): LSM14B, PFKP, RELB, TPP1, GPC4, NEIL3, ISG15, KLHL13, TRPC1
Column: supp_jem.20130736_JEM_20130736_TableS2.xlsx-sig6nolsc_txt-Unnamed_474
Caption: Supplemental Material

Genes (9): KLHL9, GPM6A, NEK2, IFI6, PFN1, ESYT3, TRAF5, RGS2, PALLD
Column: supp_jem.20130736_JEM_20130736_TableS2.xlsx-sig6nolsc_txt-Unnamed_475
Caption: Supplemental Material

Genes (10): PANX1, NFE2L2, DIPK1B, G6PC3, PGAM1, POLE2, RGS5, GPR107, KRT18, CRISP3
Column: supp_jem.20130736_JEM_20130736_TableS2.xlsx-sig6nolsc_txt-Unnamed_476
Caption: Supplemental Material

Genes (11): PGD, RPS6KA1, RHEB, SACK1A, KRT7, DKK3, NFIA, GAA, RNF144A, PAPSS2, SLC52A2
Column: supp_jem.20130736_JEM_20130736_TableS2.xlsx-sig6nolsc_txt-Unnamed_477
Caption: Supplemental Material

Genes (10): LAMC1, TMEM127, PARD3, RHOBTB1, NFIC, GABARAP, PGK1, GABBR2, MAD2L1, FAM89B
Column: supp_jem.20130736_JEM_20130736_TableS2.xlsx-sig6nolsc_txt-Unnamed_478
Caption: Supplemental Material

Genes (11): SLC31A1, CIAO2B, PARP12, GPRC5A, GADD45G, PGM1, LAPTM4B, TMEM14A, RHOF, TONSL, DMC1
Column: supp_jem.20130736_JEM_20130736_TableS2.xlsx-sig6nolsc_txt-Unnamed_479
Caption: Supplemental Material

Genes (10): PRRG4, DMGDH, NIPBL, PARVB, PHF23, LAPTM5, GADD45GIP1, GPX2, FARSA, ARHGAP32
Column: supp_jem.20130736_JEM_20130736_TableS2.xlsx-sig6nolsc_txt-Unnamed_480
Caption: Supplemental Material

Genes (10): PLP2, PAWR, NKTR, FAS, RNF128, GALNT10, GRIN2D, LASP1, SYNM, PHLDA1
Column: supp_jem.20130736_JEM_20130736_TableS2.xlsx-sig6nolsc_txt-Unnamed_481
Caption: Supplemental Material

Genes (11): NMB, PIAS3, FBP1, GRINA, GAS2L1, DMXL2, FBLIM1, NAMPT, ABLIM1, RNF144A, CERS4
Column: supp_jem.20130736_JEM_20130736_TableS2.xlsx-sig6nolsc_txt-Unnamed_482
Caption: Supplemental Material

Genes (11): GATA2, ARHGAP35, DNAJA1, PIAS4, CERS5, RNF8, CAPN3, NNMT, SLC35F2, FBXO31, PCDHGC3
Column: supp_jem.20130736_JEM_20130736_TableS2.xlsx-sig6nolsc_txt-Unnamed_483
Caption: Supplemental Material

Genes (12): GSN, AXL, LAT, RNPEPL1, NOS1, LONRF1, FBXO45, GBA1, SPAG16, DNAJA4, PCGF1, PIGR
Column: supp_jem.20130736_JEM_20130736_TableS2.xlsx-sig6nolsc_txt-Unnamed_484
Caption: Supplemental Material

Genes (10): PCK2, PIK3C2A, GBF1, RPS6KA6, NPAT, FBXW2, DNAJC21, GMIP, GTF3C4, LCK
Column: supp_jem.20130736_JEM_20130736_TableS2.xlsx-sig6nolsc_txt-Unnamed_485
Caption: Supplemental Material

Genes (12): ADGRL1, PIP4K2C, RNH1, DNAJB12, ITM2A, GCAT, LCP1, RRAS2, NR3C1, GTSE1, FCRL4, CDK18
Column: supp_jem.20130736_JEM_20130736_TableS2.xlsx-sig6nolsc_txt-Unnamed_486
Caption: Supplemental Material

Genes (11): DNAJB9, IRAG2, GCHFR, PIPOX, NRDC, RRM2, FGD6, LCP2, PDE4B, GUCY1B1, DIAPH2
Column: supp_jem.20130736_JEM_20130736_TableS2.xlsx-sig6nolsc_txt-Unnamed_487
Caption: Supplemental Material

Genes (12): LDHB, SERPINE2, DNAJC1, PDE9A, GYG2, NRGN, NSUN3, LRRC46, FGF19, RSAD2, GDF15, PITPNA
Column: supp_jem.20130736_JEM_20130736_TableS2.xlsx-sig6nolsc_txt-Unnamed_488
Caption: Supplemental Material

Genes (12): NT5DC1, FGF2, NPR3, GGA2, DNAJC14, LRRFIP2, RSU1, P3H3, CEACAM8, PKM, PDGFB, H2AX
Column: supp_jem.20130736_JEM_20130736_TableS2.xlsx-sig6nolsc_txt-Unnamed_489
Caption: Supplemental Material

Genes (11): FGF22, PDIA5, SOCS2, RTN3, LEPROTL1, GGCX, PKP3, LINGO1, MACROH2A1, NUCKS1, DNAJC3
Column: supp_jem.20130736_JEM_20130736_TableS2.xlsx-sig6nolsc_txt-Unnamed_490
Caption: Supplemental Material

Genes (13): PLA2G12A, CREBL2, PDLIM5, DNAJC6, ADGRL1, NUDCD2, LSM11, LGALS8, SCHIP1, GIT1, FGFBP1, RTN4, HABP4
Column: supp_jem.20130736_JEM_20130736_TableS2.xlsx-sig6nolsc_txt-Unnamed_491
Caption: Supplemental Material

Genes (13): PELO, LTK, NUDT13, NDRG1, FGFR1, S100A10, DNAJC9, HARS1, LPL, LHCGR, HACD1, GLG1, PLAGL1
Column: supp_jem.20130736_JEM_20130736_TableS2.xlsx-sig6nolsc_txt-Unnamed_492
Caption: Supplemental Material

Genes (13): HCN2, PGM3, GLUD1, NUP160, LLGL1, DNMT1, RCN3, PLAT, FGFR3, MACROD1, S100A11, LYPD1, MLLT3
Column: supp_jem.20130736_JEM_20130736_TableS2.xlsx-sig6nolsc_txt-Unnamed_493
Caption: Supplemental Material

Genes (12): LZTS1, FGFRL1, PHC2, PLAUR, DOCK8, NUP35, HMGA2, HDAC7, GLUD2, S100A6, LMBR1, LRPAP1
Column: supp_jem.20130736_JEM_20130736_TableS2.xlsx-sig6nolsc_txt-Unnamed_494
Caption: Supplemental Material

Genes (12): NUP37, DONSON, PLD3, HES1, S100A8, LRPPRC, GMDS, PHF11, SLC39A14, FGG, MAGEA4, LMBRD1
Column: supp_jem.20130736_JEM_20130736_TableS2.xlsx-sig6nolsc_txt-Unnamed_495
Caption: Supplemental Material

Genes (13): MLLT11, GNAI1, GAS2L1, S100A9, HIGD1A, PLEKHA3, FHL1, LMO2, NUP43, LSM10, MAGEE1, PHLDA1, DOT1L
Column: supp_jem.20130736_JEM_20130736_TableS2.xlsx-sig6nolsc_txt-Unnamed_496
Caption: Supplemental Material

Genes (13): HIP1, NUSAP1, LMO7, PIGF, LSM7, PLEKHB2, GNAI2, S100P, DPPA4, SPINK2, CTSD, MAN2C1, FKBP10
Column: supp_jem.20130736_JEM_20130736_TableS2.xlsx-sig6nolsc_txt-Unnamed_497
Caption: Supplemental Material

Genes (13): DPY19L1, LYAR, FKBP11, SAC3D1, HIP1R, NXF1, GNAS, PI4KB, LNX1, NUDT11, SASH1, PLEKHJ1, MANEAL
Column: supp_jem.20130736_JEM_20130736_TableS2.xlsx-sig6nolsc_txt-Unnamed_498
Caption: Supplemental Material

Genes (13): SAFB, MAP2K3, HAUS8, PLK2, DPYS, LYSMD2, GNB2, SULT1A1, NAP1L3, HIPK2, PIP5K1B, FKBP14, LONP2
Column: supp_jem.20130736_JEM_20130736_TableS2.xlsx-sig6nolsc_txt-Unnamed_499
Caption: Supplemental Material

Genes (13): SAT1, RNASE2, MBOAT1, GNL1, DPYSL2, FKBP2, TMEM97, SPRY1, PIP4K2C, PLRG1, MAP2K7, LPP, HK1
Column: supp_jem.20130736_JEM_20130736_TableS2.xlsx-sig6nolsc_txt-Unnamed_500
Caption: Supplemental Material

Genes (11): FKBP4, MAP4, HLA-A, DPPA4, LRRC8A, ODF2, SBF1, DPYSL3, PLS1, GNS, PITPNB
Column: supp_jem.20130736_JEM_20130736_TableS2.xlsx-sig6nolsc_txt-Unnamed_501
Caption: Supplemental Material

Genes (11): PJA1, FOXS1, MANEAL, LRRFIP2, HLA-B, OGT, MAPK4, RCAN1, PLSCR1, GOLGA1, SKAP2
Column: supp_jem.20130736_JEM_20130736_TableS2.xlsx-sig6nolsc_txt-Unnamed_502
Caption: Supplemental Material

Genes (11): LSP1, GOLGA2, PMPCA, RCAN3, PLAC1, OIT3, METAP1D, MARCO, HLA-C, FKRP, SCG2
Column: supp_jem.20130736_JEM_20130736_TableS2.xlsx-sig6nolsc_txt-Unnamed_503
Caption: Supplemental Material

Genes (12): SCRN1, GOLGA3, FLOT2, FLII, RIPPLY3, MARS2, OLR1, LST1, JAKMIP1, POFUT1, HLA-E, PLAUR
Column: supp_jem.20130736_JEM_20130736_TableS2.xlsx-sig6nolsc_txt-Unnamed_504
Caption: Supplemental Material

Genes (11): MATR3, PLCB1, MATK, LTB, GORASP2, POLE3, FLT3LG, DTL, OPN3, HLA-G, SEC14L1
Column: supp_jem.20130736_JEM_20130736_TableS2.xlsx-sig6nolsc_txt-Unnamed_505
Caption: Supplemental Material

Genes (11): PLD1, DOHH, FLT4, POLR3C, SEC22B, MAZ, LTBP3, ORC1, GOSR2, DTNBP1, MBD3
Column: supp_jem.20130736_JEM_20130736_TableS2.xlsx-sig6nolsc_txt-Unnamed_506
Caption: Supplemental Material

Genes (11): MCM4, MCCC2, GPATCH2, PON2, MNX1, DTX3L, FMN2, PLEK2, ORC3, LY6S, SEPHS1
Column: supp_jem.20130736_JEM_20130736_TableS2.xlsx-sig6nolsc_txt-Unnamed_507
Caption: Supplemental Material

Genes (11): FNDC5, MCM3, OSBPL6, LY75, SERPINB1, PLEKHA4, GPC4, PON3, DUSP1, MCOLN2, HMGB1
Column: supp_jem.20130736_JEM_20130736_TableS2.xlsx-sig6nolsc_txt-Unnamed_508
Caption: Supplemental Material

Genes (11): HMOX2, GPKOW, POR, DUSP2, FERMT2, PACS1, FOS, SERPINB6, MCOLN2, LZTS2, USE1
Column: supp_jem.20130736_JEM_20130736_TableS2.xlsx-sig6nolsc_txt-Unnamed_509
Caption: Supplemental Material

Genes (9): DUT, GPR107, MAGED1, SERPINI1, USE1, FOXA3, PLOD2, PAK1IP1, PPM1B
Column: supp_jem.20130736_JEM_20130736_TableS2.xlsx-sig6nolsc_txt-Unnamed_510
Caption: Supplemental Material

Genes (11): HOXB2, SFN, PANK2, MAGED2, DVL2, PPP1CB, GPR157, METRN, PLSCR1, FOXD2, MECR
Column: supp_jem.20130736_JEM_20130736_TableS2.xlsx-sig6nolsc_txt-Unnamed_511
Caption: Supplemental Material

Genes (11): FOXD4, PASK, DVL3, HPCAL1, MAGEH1, METAP2, PMAIP1, SUGP2, PPP1R1B, SLC52A2, MFGE8
Column: supp_jem.20130736_JEM_20130736_TableS2.xlsx-sig6nolsc_txt-Unnamed_512
Caption: Supplemental Material

Genes (10): PPP1R2, GPR4, HR, FOXJ1, MFN2, PML, PBK, DYM, METTL1, SRSF4
Column: supp_jem.20130736_JEM_20130736_TableS2.xlsx-sig6nolsc_txt-Unnamed_513
Caption: Supplemental Material

Genes (11): GABBR2, FOXP3, SGCE, HRAS, PPP2R1A, DYRK1A, POLD4, MGA, MFNG, MAP1LC3B, KAT2B
Column: supp_jem.20130736_JEM_20130736_TableS2.xlsx-sig6nolsc_txt-Unnamed_514
Caption: Supplemental Material

Genes (10): FREM1, GRINA, AGFG2, DYRK2, POLR2J2, SLC60A1, PCCB, SH2D3A, MAP3K8, PPP2R5C
Column: supp_jem.20130736_JEM_20130736_TableS2.xlsx-sig6nolsc_txt-Unnamed_515
Caption: Supplemental Material

Genes (10): MGAT3, POLR3C, FURIN, GRK6, MAP4K3, SIGLEC8, HS3ST1, PPP6C, PCDH7, E2F7
Column: supp_jem.20130736_JEM_20130736_TableS2.xlsx-sig6nolsc_txt-Unnamed_516
Caption: Supplemental Material

Genes (9): HSD17B12, FUT5, ARHGAP35, EBF3, POLR3D, MAP4K4, PCF11, PMEL, PRCP
Column: supp_jem.20130736_JEM_20130736_TableS2.xlsx-sig6nolsc_txt-Unnamed_517
Caption: Supplemental Material

Genes (9): TMEM132A, PRDX2, PCNA, FXR2, PPFIA1, VOPP1, GSK3A, MARVELD2, SIN3B
Column: supp_jem.20130736_JEM_20130736_TableS2.xlsx-sig6nolsc_txt-Unnamed_518
Caption: Supplemental Material

Genes (8): GSN, HSPG2, FXYD1, PRDX5, MBP, SLC16A4, PPME1, PDGFA
Column: supp_jem.20130736_JEM_20130736_TableS2.xlsx-sig6nolsc_txt-Unnamed_519
Caption: Supplemental Material

Genes (9): PPP1R11, PREP, GSTA4, SLC1A3, HTRA1, FXYD2, GINS2, MDFIC, EDIL3
Column: supp_jem.20130736_JEM_20130736_TableS2.xlsx-sig6nolsc_txt-Unnamed_520
Caption: Supplemental Material

Genes (9): MDH1, EEF1A2, GABARAPL1, JADE2, PRKCA, SLC22A4, PPP1R15A, HYOU1, GTSE1
Column: supp_jem.20130736_JEM_20130736_TableS2.xlsx-sig6nolsc_txt-Unnamed_521
Caption: Supplemental Material

Genes (9): PPP2R5B, GUCY1A1, SLC22A6, GABRA5, MEIS1, PRKCH, PHTF1, RNF19B, NECAB1
Column: supp_jem.20130736_JEM_20130736_TableS2.xlsx-sig6nolsc_txt-Unnamed_522
Caption: Supplemental Material

Genes (9): GABRB3, PHTF2, TMT1A, PRLR, GUCY1B1, SLC23A2, NECAB2, ICMT, PPP3CA
Column: supp_jem.20130736_JEM_20130736_TableS2.xlsx-sig6nolsc_txt-Unnamed_523
Caption: Supplemental Material

Genes (8): EFS, PRPF39, SLC2A6, GYG2, PPP3R1, ICOSLG, GABRD, MFNG
Column: supp_jem.20130736_JEM_20130736_TableS2.xlsx-sig6nolsc_txt-Unnamed_524
Caption: Supplemental Material

Genes (9): ID1, PRKAB1, PIK3CD, MGAT1, SLC31A2, H2AX, MEGF9, PRPS1, GADD45GIP1
Column: supp_jem.20130736_JEM_20130736_TableS2.xlsx-sig6nolsc_txt-Unnamed_525
Caption: Supplemental Material

Genes (9): OGA, GAL3ST1, MACROH2A1, IDI1, EGLN1, SLC36A1, PILRB, PRKCA, PSCA
Column: supp_jem.20130736_JEM_20130736_TableS2.xlsx-sig6nolsc_txt-Unnamed_526
Caption: Supplemental Material

Genes (9): SLC6A9, MACROH2A2, IDS, PRKCH, EGR1, CYTIP, PIP5K1B, GAMT, MKRN1
Column: supp_jem.20130736_JEM_20130736_TableS2.xlsx-sig6nolsc_txt-Unnamed_527
Caption: Supplemental Material

Genes (9): IDUA, EGR2, PKMYT1, KMT2A, HARS1, PRKD2, GAS7, SLC7A6, PSMB7
Column: supp_jem.20130736_JEM_20130736_TableS2.xlsx-sig6nolsc_txt-Unnamed_528
Caption: Supplemental Material

Genes (9): PSMD11, SLC9A1, HCFC1R1, IFRD1, KMT2C, THAP12, GATA2, EGR4, PKNOX1
Column: supp_jem.20130736_JEM_20130736_TableS2.xlsx-sig6nolsc_txt-Unnamed_529
Caption: Supplemental Material

Genes (9): HCN2, PRNP, EHBP1L1, IGF2R, GATA6, SMYD2, PSMD7, KMT2E, PLCXD1
Column: supp_jem.20130736_JEM_20130736_TableS2.xlsx-sig6nolsc_txt-Unnamed_530
Caption: Supplemental Material

Genes (9): PLK1, GATAD2A, HDAC5, LRRC59, SOCS2, IGFBP4, PSMD8, MLLT3, EHD2
Column: supp_jem.20130736_JEM_20130736_TableS2.xlsx-sig6nolsc_txt-Unnamed_531
Caption: Supplemental Material

Genes (10): PSMD9, HERC6, PLK2, GDAP1L1, SON, EHMT2, CADM1, PRR3, MLXIPL, FLNB
Column: supp_jem.20130736_JEM_20130736_TableS2.xlsx-sig6nolsc_txt-Unnamed_532
Caption: Supplemental Material

Genes (10): HES1, EIF2AK2, SP100, MMAA, FLNC, GDF1, PSMA1, PSME3, IKBKG, PNN
Column: supp_jem.20130736_JEM_20130736_TableS2.xlsx-sig6nolsc_txt-Unnamed_533
Caption: Supplemental Material

Genes (11): POLD3, PSMB10, MIB2, FLRT3, JMJD6, IL13RA1, AGO1, MMP2, HEXA, SPRR3, GDF15
Column: supp_jem.20130736_JEM_20130736_TableS2.xlsx-sig6nolsc_txt-Unnamed_534
Caption: Supplemental Material

Genes (11): EIF4E3, HEXIM1, AFDN, FMNL2, POLQ, PSMB9, PTDSS2, GFER, SQOR, IL4R, MNDA
Column: supp_jem.20130736_JEM_20130736_TableS2.xlsx-sig6nolsc_txt-Unnamed_535
Caption: Supplemental Material

Genes (12): IL20RB, EIF4ENIF1, GFPT1, SQSTM1, HFE, FOXO4, NDUFAF2, PTGES, PSMD14, IL6ST, MOCS2, POM121
Column: supp_jem.20130736_JEM_20130736_TableS2.xlsx-sig6nolsc_txt-Unnamed_536
Caption: Supplemental Material

Genes (11): PPP1R10, ELAVL1, PSMD7, SRPK1, HHAT, NIFK, FOS, CXCL8, MMP16, GIMAP1, PTGES3
Column: supp_jem.20130736_JEM_20130736_TableS2.xlsx-sig6nolsc_txt-Unnamed_537
Caption: Supplemental Material

Genes (11): MPDZ, IGF2BP2, PTP4A1, ELF2, GIPR, SSPN, FOXA2, MKKS, PPP2CA, MMP2, PSME2
Column: supp_jem.20130736_JEM_20130736_TableS2.xlsx-sig6nolsc_txt-Unnamed_538
Caption: Supplemental Material

Genes (12): SSTR3, FOXC2, MLH3, HILPDA, ELF4, PRC1, MMP7, SLX1B, JMJD6, INHBB, MPL, HACD3
Column: supp_jem.20130736_JEM_20130736_TableS2.xlsx-sig6nolsc_txt-Unnamed_539
Caption: Supplemental Material

Paper: PMC3892968 (part 6 of 10)
